Paper: PMC6858560 (part 4 of 4)
Gene lists read by software from the paper's tables and supplementary files (Rummagene). Names were converted to human gene symbols, whatever the organism studied; row order is not kept.

Column: NIHMS1538530-supplement-Supplementary_Tables.xlsx-Supprementary_Tabe_24-Unnamed_1
Genes (6): INTS12, INTS3, INTS6, INTS7, INTS8, NABP1

Column: NIHMS1538530-supplement-Supplementary_Tables.xlsx-Supplementary_Table_26-Supplementary_Table_26_Aberrant_Splicing_Events_in_IDH2_mutant_Low-Grade_Glioma_Patients_from_the_TCGA
Genes (556): ABCA2, ABHD3, ACAP2, ACIN1, ACTN1, ADAM22, ADGRB2, AGAP1, AGRN, AGTPBP1, AHCYL1, AIFM1, AKAP13, AKIP1, ALAS1, ALDOA, AMBRA1, AMZ2, ANGEL2, ANK3, AP1B1, APBB1, APBB3, APC2, ARAP1, ARAP2, ARFGAP1, ARHGEF10L, ARHGEF40, ARL4A, ARMC8, ARMCX3, ARMCX5, ARMCX6, ARRB2, ARRDC1, ASIC3, ASPH, ASPHD1, ATAT1, ATG10, ATG13, ATG16L1, ATG9B, ATP2B1, ATP5F1C, B9D1, BBS5, BCAS3, BIN1, BMP1, BPTF, BRD7, BRPF1, BRSK2, BUB3, BUD31, C1orf50, C1orf52, C2CD5, CA14, CAB39L, CABIN1, CADM1, CADM2, CALD1, CALM2, CAMK2B, CAMK2D, CAPN7, CAPRIN2, CARD8, CARM1, CARS1, CCDC136, CCDC51, CCDC88B, CCNDBP1, CCNL1, CCNL2, CCNT2, CCP110, CCSER2, CD46, CDK14, CELF2, CEP170, CEP68, CFAP119, CGREF1, CHD3, CHKB, CHML, CHTF8, CHUK, CIT, CLASRP, CLEC16A, CLIP1, CLTC, CLYBL, CNDP2, COA1, COL16A1, COQ6, COQ8B, COX11, COX20, CPNE1, CPSF4, CPT1B, CREBZF, CRTC1, CSNK1D, CSRNP2, CTNND1, CTNND2, CTNS, CYB561D2, CYP4V2, CYTH1, D2HGDH, DAAM2, DALRD3, DBNL, DCTN2, DDAH2, DDB2, DDHD1, DDR1, DEPDC5, DGUOK, DHX34, DNAH1, DNAJB12, DNAJB5, DNAJC10, DNAJC17, DNM1L, DNM2, DOCK10, DTNA, DTNB, DTX3, DTYMK, DUS4L, DUSP12, EAF1, EEF1AKMT1, EEF1D, EIF4E2, ELMOD3, EML2, ENTREP3, EPB41L2, EPB41L3, ERCC1, ERCC2, ERP29, EXD2, EXOC1, FAM149A, FAM187A, FAM219B, FAM228B, FAM47E-STBD1, FASTKD4, FBXL6, FBXO4, FBXW11, FEZ2, FGF1, FIP1L1, FKBP15, FLNA, FLOT2, FMNL3, FNBP1, GABBR1, GANC, GAREM2, GAS7, GBA2, GEMIN7, GGCT, GK, GLIPR1, GMPPA, GNAL, GNB1L, GPHN, GPR137, GPSM2, GTF2I, GTF3C1, GTPBP10, GUK1, HAP1, HAUS4, HDAC7, HEMK1, HMGCL, HNRNPA2B1, HNRNPM, HOMER3, HOOK2, HOPX, HP1BP3, HSCB, ICAM3, IDI1, IFT122, IFT46, IFT88, IL17RB, IL17RC, INF2, INTS14, IPO9, IQCK, IRF7, ITGA7, JAKMIP2, JKAMP, JMJD8, KALRN, KANSL1, KANSL3, KCTD15, KCTD17, KHNYN, KIAA1614, KIDINS220, KIF13B, KIF1B, KIF21A, KIF2A, KLC1, KLHL23, KRR1, KSR1, KTN1, LAMP2, LAS1L, LGALS8, LIMK2, LMBR1, LPXN, LRCH3, LRP8, LRRC23, LRRC27, LRRC75B, LRRFIP2, LRTOMT, LST1, MACF1, MAD2L2, MADD, MAGI1, MAGI2, MAP2, MAP3K7, MAP4, MAP4K4, MAPK8, MAPT, MARK2, MARK3, MBNL1, MED4, METTL6, MFF, MGAT1, MGRN1, MINDY1, MPPE1, MPZL1, MRI1, MRNIP, MRO, MTA1, MTERF4, MTIF3, MTSS1, MVB12A, MYEF2, MYH14, MYL6, MYO19, MYO5A, NABP2, NAGPA, NAV1, NBN, NCAM1, NCKAP5L, NCOR2, NDRG2, NDUFAF6, NDUFC1, NEIL2, NEO1, NFASC, NFKB1, NHLRC3, NKAIN4, NMT2, NOL3, NOL8, NOP2, NOP9, NPR2, NR1H3, NRXN2, NTRK3, NUBP2, OBSL1, OCEL1, OCRL, OPA1, OSBPL6, PAAF1, PABIR2, PACRGL, PALM, PAPOLA, PARP6, PBRM1, PCBP2, PCBP4, PCID2, PCNX4, PDCD6IP, PDE4DIP, PDE9A, PDLIM2, PDLIM5, PDLIM7, PEX11A, PEX5, PHC2, PHF6, PHKA2, PICALM, PIDD1, PIGBOS1, PIGF, PIGG, PIGQ, PINX1, PIP5K1B, PLA2G6, PLCD4, PLEC, PLEKHA6, PLEKHG3, PLPP5, PLXNB3, PMPCB, PNISR, POLR1D, POLR2J3, PORCN, PPFIA1, PPHLN1, PPIL2, PPIL3, PPIP5K2, PPP2R2B, PPP3CA, PPP4C, PPP4R3B, PQBP1, PRAG1, PRKD1, PRP4K, PRPF40B, PRRC2C, PRUNE2, PSPH, PTGR2, PTK2B, PTP4A3, PTPN13, PTPRK, PTPRZ1, PTS, RABGAP1L, RALGDS, RBBP4, RBBP5, RBM19, RBM25, REV1, RFT1, RGL2, RIC3, RIPK2, RNASE1, RNF111, RNF146, RNPEP, ROBO3, RPL37, RPLP0, RPRD2, RPS6KB2, RRAGB, RTL8A, RTN4, RUBCN, RUFY3, RXYLT1, S100A16, SALL3, SAP30BP, SARM1, SAT2, SCARB1, SCRIB, SDCCAG8, SDHC, SEC24B, SEC31A, SEMA4G, SEMA6D, SEPTIN8, SEPTIN9, SERP2, SETD5, SH3TC1, SIK3, SLAIN1, SLC12A5, SLC25A13, SLC25A14, SLC25A29, SLC2A11, SLC37A4, SLC44A2, SLC46A1, SLC6A9, SLC8A1, SLC9B2, SMAP1, SMARCC2, SMC5, SMG7, SMPDL3A, SMUG1, SNAPC3, SNRPA1, SNX21, SPACA9, SPART, SPAST, SQSTM1, SRGAP3, SRRM1, SRRM2, SRSF5, STAT3, STK16, STK36, STRN4, STUB1, SUCO, SUGP2, SUN1, SUN2, SYN1, SYNE1, SYNRG, TAF1C, TAF6, TANGO2, TATDN1, TBC1D1, TBC1D9B, TBKBP1, TCAIM, TCF12, TCF20, TCF3, TCTN1, TECPR1, THOC1, THUMPD1, TIA1, TJP2, TMCC1, TMEM127, TMEM175, TMEM205, TMEM25, TMEM255A, TMEM42, TMEM62, TMEM63B, TMPO, TMUB2, TMX3, TNS3, TOMM40L, TPCN2, TPD52L2, TPM1, TRADD, TRAPPC6A, TRIM26, TRMU, TSEN15, TSTD3P, TTC14, TTC3, TUBA1C, U2AF1L4, UBAP2L, UBR3, UBXN11, UGGT2, UNC5B, UPF3B, UQCRB, USO1, USP21, USP36, USP54, VAV2, VWA5A, WARS1, WDR20, WDR26, WDR59, WDR73, WDR83, WIZ, ZBED11, ZC3H14, ZFAND1, ZFYVE21, ZFYVE28, ZMYM3, ZMYND8, ZNF248, ZNF276, ZNF415, ZNF559, ZNF559-ZNF177, ZNF655, ZNF692, ZNF7, ZNF711, ZNHIT3, ZRANB2

Column: NIHMS1538530-supplement-Supplementary_Tables.xlsx-Supplementary_Table_27-Supplementary_Table_27_Aberrant_Splicing_Events_in_IDH1_mutant_Low-Grade_Glioma_Patients_from_the_TCGA
Genes (287): ABCA2, ABHD3, ABLIM3, ACTN4, ADAM22, AGAP1, AGRN, AKAP13, AKAP7, ALDH6A1, ALDOA, ANK3, AP1B1, APBB1, APBB2, APBB3, APOC1, ARHGAP23, ARHGEF40, ARHGEF7, ARL4A, ARMCX3, ARMCX6, ARRB2, ARRDC1, ASIC3, ATG10, ATG13, ATP9B, B9D1, BCCIP, BRSK2, C2CD5, CABIN1, CACNA1A, CADM1, CADM2, CALM1, CAMK2B, CAPRIN2, CARD8, CARM1, CCDC136, CCDC51, CCDC88B, CCNDBP1, CD46, CDK14, CEP170, CERS5, CFAP119, CGREF1, CLASP1, CLEC16A, CLIP1, CLTC, COL9A2, COX20, CPSF4, CRTC1, CSNK1D, CTNND1, CTNS, CTTN, CYP4V2, CYTH1, DBNL, DCTN2, DDAH2, DDB2, DDHD1, DEPDC5, DHX34, DNAJC17, DNM1, DOCK10, DRC3, DTYMK, EAF2, EEF1D, EIF4E2, ELMOD3, EML2, EPB41L2, ERP29, FADS3, FAM47E-STBD1, FEZ2, FGF12, FLNA, FLNB, FLOT2, FOXM1, FRYL, GAB1, GABBR1, GLIPR1, GMPPA, GNAL, GOLIM4, GRIA1, GRIA4, GTF2I, GTPBP10, GYG2, HDAC7, HEMK1, HIP1, HMGCL, HMGN1, HOMER3, ICAM3, IDI1, IFITM10, IFT88, IL17RB, IL17RC, ING3, IP6K2, JAKMIP2, KALRN, KANSL3, KHK, KHNYN, KIAA1755, KIDINS220, KIF1B, KIF21A, KIF21B, KIF2A, KRR1, KSR1, KTN1, LAMP2, LAS1L, LGALS8, LIMS2, LPXN, LRCH3, LRRC23, LUC7L3, MAD2L2, MAP4, MAP4K4, MAPK8, MAPRE3, MAPT, MCM7, METTL6, MINDY1, MPRIP, MPZL1, MRNIP, MRO, MTA1, MTSS1, MVB12A, MYH10, MYH14, MYO19, NAV1, NCAM1, NCOR2, NDRG2, NDUFC1, NEO1, NEU4, NFASC, NHLRC3, NKAIN4, NOL3, NOP9, OBSL1, OCRL, OSBPL6, P3H1, PAAF1, PACRGL, PACSIN2, PALM, PAPOLA, PARP6, PCBP2, PDLIM7, PDZD4, PHKB, PICALM, PKD2, PLA2G6, PLEKHA6, PLPP5, POLR1D, PORCN, PPFIA3, PPHLN1, PPIL3, PPP2R2B, PPP3CA, PPP4R3B, PRP4K, PSAP, PTBP2, PTGR2, PTK2, PTP4A3, PTPRK, PTPRZ1, R3HDM1, RAB11FIP3, RABGAP1L, RABL2A, RAPGEF1, RBBP4, RIC3, RIPK2, RPRD2, RRAGB, RTN4, RUBCN, SARM1, SCARB1, SDHC, SEMA4G, SEPTIN8, SEPTIN9, SERP2, SFXN5, SHISA5, SLC12A5, SLC25A14, SLC37A4, SLC44A2, SLC7A1, SLC8A1, SLC9B2, SMAP1, SMG7, SMPDL3A, SMUG1, SNCAIP, SORBS1, SPAST, SPTAN1, SRSF5, STK36, SUCO, SUGP2, SUN1, TBC1D9B, TCF12, TCF20, TCTN2, THBS3, TIA1, TJAP1, TJP2, TMCC1, TMEM175, TMEM25, TMEM255A, TMEM62, TMEM63B, TNS3, TPCN2, TPD52L2, TPM1, TPM3, TPPP3, TRAPPC6A, TRIM26, TSEN15, TUBA1C, UAP1, UBXN11, UPF3B, UQCC2, USO1, USP54, VAV2, VPS13C, WARS1, WDR4, WDR54, ZCCHC18, ZNF276, ZNF655, ZNF76
